Paper: PMC10841480
Gene lists read by software from the paper's tables and supplementary files (Rummagene). Names were converted to human gene symbols, whatever the organism studied; row order is not kept.

Column: v319.xml-Table_1-Gene; v319.xml-Table_2-Gene
Genes (7): NPPA, NPPB, NPPC, NPR1, NPR2, NPR3, OSTN
